Paper: PMC8685411 (part 2 of 2)
Source: Rummagene, which extracts columns of genes from supplementary tables. Genes are given as human symbols even where the study used another organism, and not in the table's order.

Column: Table4.XLSX-Sheet1-symbol
Caption: Click here for additional data file
Genes (1855): A2M, AAAS, AAGAB, AAMP, AASDH, AASDHPPT, ABCA2, ABCA3, ABCD4, ABCG1, ABHD11, ABHD6, ABR, ACAA2, ACADM, ACADVL, ACAP2, ACO1, ACOT8, ACP3, ACP5, ACSF2, ACSL4, ACSS2, ACTB, ACTG1, ACTMAP, ACTR8, ACYP1, ADAM15, ADAM19, ADAM8, ADAM9, ADAP2, ADCY7, ADGRE2, ADGRE5, ADHFE1, ADISSP, ADM, ADNP, ADPGK, ADPRM, ADSL, AEBP2, AFMID, AGAP2, AGAP3, AGAP6, AGFG1, AGO2, AGO3, AGRN, AGTRAP, AHCY, AK9, AKAP9, AKR1B1, AKR1C3, AKR1E2, AKT1, ALAD, ALDH3A2, ALDOA, ALG8, ALKBH2, ALOX15B, AMFR, AMIGO3, AMPD2, AMZ1, ANAPC10, ANAPC7, ANGEL1, ANKMY1, ANKRD10, ANKRD44, ANKRD46, ANKRD49, ANO9, ANP32A, AP2A2, AP2M1, AP3B1, AP4M1, APBA2, APBB2, APOBEC3G, APOBEC3H, APOL1, APOL2, APOO, ARAP2, ARAP3, ARHGAP12, ARHGAP5, ARHGDIB, ARHGEF11, ARID1B, ARID4A, ARIH2, ARL4C, ARL8A, ARMC9, ARRDC3, ARSA, ASB2, ASCC1, ASCC2, ASH2L, ASPM, ASXL1, ATAD3B, ATAT1, ATF1, ATF3, ATF5, ATG4D, ATM, ATP11B, ATP11C, ATP1A1, ATP2A3, ATP5F1B, ATP5PB, ATP5PF, ATP6V0D1, ATP6V0E2, ATP6V1D, ATP6V1H, ATP8B3, ATP8B4, ATRN, ATXN2L, AZI2, AZIN2, B3GALNT1, B4GALT3, BAG5, BAG6, BAIAP2L1, BANK1, BAX, BAZ2B, BCAT1, BCAT2, BCKDK, BCL2L11, BCL2L13, BCL2L14, BCL3, BCL9L, BDP1, BEX3, BID, BIN1, BIRC6, BLOC1S1, BMAL2, BMERB1, BORCS8-MEF2B, BPI, BPNT1, BRI3, BRME1, BROX, BRPF1, BSDC1, BSG, BTN2A2, BTN3A2, BUD23, C12orf43, C15orf62, C18orf54, C19orf25, C1QA, C1QC, C1RL, C1S, C1orf122, C1orf162, C2, C22orf39, C2CD3, C5orf24, C5orf34, C6orf136, C6orf89, CABIN1, CACNB3, CACYBP, CALCOCO1, CAMK1G, CAMK2G, CAMKMT, CAMP, CAMTA1, CAMTA2, CANX, CAPG, CAPN1, CAPN10, CARMIL2, CARS1, CARS2, CASP1, CASP4, CASP8, CAST, CASZ1, CATSPER2, CAVIN1, CBLL1, CBLN3, CBY1, CC2D2B, CCDC106, CCDC12, CCDC137, CCDC146, CCDC18, CCDC25, CCDC66, CCDC69, CCDC88A, CCDC88B, CCL28, CCM2, CCNA2, CCNB1IP1, CCNB2, CCNDBP1, CCNH, CCNL1, CCR5, CCSER2, CCT3, CCT7, CCT8, CD200, CD22, CD274, CD276, CD300LF, CD37, CD44, CD47, CD81, CD82, CDC14A, CDC34, CDC37, CDC6, CDC7, CDCA4, CDCA7L, CDCP1, CDK10, CDK5RAP3, CDK7, CDKN1A, CEACAM21, CENPA, CENPL, CENPO, CENPX, CEP104, CEP162, CEP250, CEP44, CERS2, CFL1, CGGBP1, CHAF1B, CHD1L, CHFR, CHI3L1, CHORDC1, CHPT1, CHRNA10, CHST1, CHST7, CHURC1, CIAO3, CIDEB, CIITA, CIMAP1B, CIRBP, CIRSR, CKS2, CLCN5, CLDN15, CLEC7A, CLIC2, CLIP1, CLMN, CLN5, CLNS1A, CLPX, CLSTN3, CLU, CMC2, CMTM1, CMTM3, CNIH3, CNKSR3, CNN2, CNOT10, CNOT2, CNPY2, CNTROB, COL11A2, COL7A1, COL9A2, COMMD4, COMMD5, COMT, COMTD1, COPS4, COPS8, COPS9, COQ9, CORO1B, CORO1C, CORO7, COX4I1, COX5A, COX7A2, CPEB2, CPNE2, CPSF4, CPT2, CR1, CR1L, CR2, CRACD, CRACR2A, CREB1, CREM, CRIP1, CRTAM, CRYZL1, CSF2RA, CSNK2A1, CSRP1, CSTA, CSTPP1, CTBP1, CTLA4, CTNNB1, CTNND1, CTNS, CTPS1, CTR9, CTSD, CTSH, CTSS, CTU2, CUL1, CUL9, CWC15, CXorf38, CYB5R5, CYBA, CYBC1, CYFIP2, CYP19A1, CYP20A1, CYP27B1, CYREN, CYRIB, CYSLTR2, CYSTM1, CYTH3, CYTIP, DAB2, DAGLB, DALRD3, DAPK1, DAPK3, DAPP1, DBN1, DBNL, DCAF17, DCAF4, DCK, DCTD, DCTN2, DCUN1D5, DDAH2, DDHD1, DDIT4, DDRGK1, DDTL, DDX11, DDX17, DDX23, DDX31, DDX3X, DDX41, DDX46, DDX5, DDX55, DDX6, DECR1, DEDD, DENND1B, DENND2B, DEPDC5, DEPDC7, DERL2, DESI1, DGKA, DGKZ, DGLUCY, DHCR7, DHRS11, DHRS13, DHRS3, DHTKD1, DHX32, DHX58, DIAPH1, DICER1, DLG1, DLG4, DMAC2L, DMXL1, DNA2, DNAH3, DNAJB14, DNAJB6, DNAJC1, DNAJC16, DNAJC21, DNAJC8, DNASE1, DNASE1L3, DNM1L, DOCK10, DOK2, DPP3, DPP7, DPP9, DPY19L3, DPYSL2, DRAM2, DSE, DSN1, DST, DTNA, DTWD2, DTX2, DUOXA1, DUSP1, DUSP22, DUSP5, DYNLT2B, DYRK1A, EBP, ECSIT, ECT2, EDEM1, EDRF1, EED, EEF1AKMT4, EFNA1, EHHADH, EHMT1, EIF2B3, EIF2S3, EIF3F, EIF4A1, EIF4G3, ELL3, ELMO2, ELOA, EML3, EMSY, ENG, ENO2, ENOSF1, ENSA, EPB41L4A, EPHB2, EPN2, EPS15L1, EPS8, EPSTI1, ERAL1, ERCC3, ERGIC1, ERGIC3, ERI2, ERI3, ERICH1, ERMAP, ERRFI1, ERVK3-1, ESPL1, ESS2, EVI2A, EVI2B, EVL, EXO5, EYA3, EZH2, F3, FAABTP, FADS2, FAH, FAIM, FAM117B, FAM120C, FAM193B, FAM228B, FAM32A, FAM50A, FAM76B, FAN1, FANCL, FASTKD4, FBXL3, FBXL6, FBXO22, FBXO32, FBXO44, FBXW11, FCER2, FCHO1, FCSK, FECH, FERMT2, FEZ2, FGD4, FGD6, FGFR1, FHIP1B, FHOD1, FIP1L1, FIRRM, FITM2, FKBP1A, FKBP1B, FKBP8, FLNB, FMN1, FMNL1, FMO5, FMR1, FN1, FNDC3B, FNTA, FOXD4L1, FOXRED1, FRMD4B, FRY, FUT8, FUZ, FXYD2, FXYD5, FXYD6, FYN, FZD3, G3BP2, G6PC3, GAA, GAB1, GABARAPL1, GABPA, GABPB2, GADD45A, GADD45B, GAK, GALM, GALNS, GANAB, GATA2, GBA1, GBP3, GCC2, GCDH, GCH1, GCLC, GCNA, GDI2, GEM, GFOD1, GGA3, GGCT, GGT7, GGTA1, GHDC, GINS4, GIPR, GIT2, GLA, GLB1, GLCE, GLE1, GLIS3, GLMN, GLMP, GLRX, GLYCTK, GLYR1, GM2A, GMPR2, GNA12, GNB2, GNG2, GNPDA1, GNPTG, GOLGA3, GOLGA4, GOLGA8A, GOLGB1, GOLIM4, GOLT1B, GOPC, GPALPP1, GPANK1, GPBP1, GPBP1L1, GPCPD1, GPN1, GPNMB, GPR132, GPR137, GPRIN3, GPS1, GPS2, GPSM3, GRINA, GRK2, GRSF1, GSTK1, GSTP1, GSTT2B, GTF2H1, GTF2H2C, GTF2I, H2AZ1, H2BC11, H3-3B, H3C14, H3C15, H4C8, HACL1, HARS2, HASPIN, HAUS4, HBP1, HCK, HDAC10, HDAC6, HDAC8, HDAC9, HDDC2, HDLBP, HEATR5A, HECTD4, HERC1, HERPUD1, HESX1, HEXD, HIKESHI, HIPK1, HLA-DMB, HLA-DOA, HLA-DPB1, HLA-F, HLTF, HMG20B, HMGB2, HMGCS1, HMGN2, HMGXB3, HNRNPA1L2, HNRNPH1, HNRNPK, HNRNPU, HNRNPUL1, HP1BP3, HPRT1, HPS1, HPS4, HRH4, HS3ST3B1, HSF2, HSF4, HSH2D, HSP90B1, HSPA1A, HSPA8, HSPBAP1, HSPG2, HSPH1, HTATIP2, HUWE1, HYCC1, ICAM4, ICMT, IDO2, IFI35, IFI6, IFIT1, IFNGR2, IFT172, IFT43, IFT88, IGFBP3, IGHMBP2, IKBKB, IKBKG, IKZF1, IL12RB1, IL15RA, IL1R1, IL1R2, IL1RN, IL6ST, IL7R, ILF2, ILF3, IMMP1L, INAVA, ING3, INO80, INO80E, INPP5B, INTS14, INTS8, IPO4, IQCE, IRF1, IRF3, IRGQ, ISG20L2, IST1, ISY1, ITGA1, ITGA6, ITGA7, ITGAE, ITGAL, ITGB1, ITGB2, ITIH4, ITPRIP, JADE1, JADE2, JAKMIP2, JAML, JMJD4, JMJD8, JTB, KANSL1, KANSL3, KAT6A, KAT8, KCNC4, KCNK5, KCNN1, KCTD12, KCTD21, KDELR1, KDM2A, KDM4C, KDM5A, KDM6A, KDM6B, KIAA1191, KIF13A, KIF24, KIFC3, KIZ, KLC1, KLF6, KLHL28, KLHL6, KMT5A, KNSTRN, KNTC1, KRABD3, KSR1, KXD1, KYAT3, KYNU, L3MBTL1, LAMP3, LAMTOR5, LANCL2, LAPTM5, LARP4, LARP7, LCORL, LCP1, LDLR, LDLRAD4, LENG8, LGALS9, LILRB2, LILRB3, LIMA1, LINS1, LMF2, LMNB1, LMNTD2, LONRF1, LONRF3, LOXL3, LPCAT4, LPIN1, LPP, LRCH3, LRIF1, LRP1, LRP11, LRRC23, LRRC25, LRRC41, LRRC45, LRRFIP2, LRRK1, LSS, LTA, LTB4R, LUC7L3, LY6E, LYPLA1, LYST, MACF1, MACROD1, MACROH2A1, MAD1L1, MAFF, MAFK, MAGED1, MAN2A2, MAN2C1, MANBAL, MAOA, MAOB, MAP2K2, MAP2K3, MAP2K5, MAP3K11, MAP3K13, MAP3K6, MAP4K2, MAP4K4, MAPK7, MAPKAP1, MAPRE2, MAPRE3, MARCKS, MARCKSL1, MARK2, MARVELD2, MAT2A, MAT2B, MATR3, MAZ, MBD5, MBNL1, MCCC1, MCM3AP, MCM8, MCOLN2, MCU, MDFIC, MDK, MDN1, MEAK7, MED10, MED12, MED18, MED30, MED6, MEGF6, MEMO1, MEN1, METTL21A, METTL3, METTL6, MGAT1, MGAT4A, MGRN1, MGST1, MIA3, MIB2, MICAL3, MICALL1, MIER3, MIGA2, MIIP, MKLN1, MKNK1, MKRN1, MLST8, MLXIP, MLXIPL, MMP17, MMP25, MMS19, MNMIP1, MOCS2, MOGS, MORF4L1, MOSPD3, MPEG1, MPG, MPHOSPH8, MPHOSPH9, MPRIP, MPST, MPV17, MPZL3, MR1, MRAS, MRC2, MRM3, MRNIP, MRPL10, MRPL2, MRPL35, MRPL42, MRPL43, MRPL45, MRPL49, MRPL51, MRPL55, MRPS34, MRPS6, MRTFA, MRTO4, MSANTD3, MSH5, MSI2, MT-ATP8, MTCH1, MTCH2, MTFMT, MTFR1, MTMR14, MTRES1, MTREX, MTRF1, MTRR, MTSS1, MTX3, MUC1, MVB12A, MVD, MVP, MX1, MXD4, MYADM, MYBBP1A, MYBPC3, MYBPH, MYCBP2, MYL6B, MYLIP, MYNN, MYO18A, MYO1B, MZT2A, N4BP2, N4BP2L1, NAA10, NAA15, NAA16, NAB2, NADK, NADSYN1, NAP1L1, NAPA, NAT9, NAXD, NAXE, NCAPD3, NCBP2, NCK2, NCKAP5L, NCOA1, NCOR2, NCSTN, NDC1, NDE1, NDEL1, NDFIP2, NDP, NDUFA12, NDUFA13, NDUFAF1, NDUFAF5, NDUFB5, NDUFC1, NDUFS3, NDUFS7, NDUFS8, NEDD4L, NEDD9, NEFH, NEK6, NETO2, NEU3, NEURL4, NFKB1, NFKBIA, NFU1, NFYC, NIPA1, NIPSNAP3A, NKIRAS2, NLN, NLRP2, NME2, NME3, NMNAT3, NMT2, NOL3, NOP53, NOTCH3, NPC1, NPC2, NPIPB4, NPRL3, NPTN, NR2C2AP, NRBP2, NREP, NRF1, NRGN, NSF, NSUN2, NSUN4, NSUN5, NT5C3A, NTAN1, NUB1, NUDT14, NUP107, NUP155, NUP214, NUP85, NUSAP1, OAS2, OAS3, OCIAD1, ODF2, ODR4, OGA, OGFOD2, OGG1, OPA1, OPHN1, ORC1, OS9, OSBPL5, OSBPL9, OXNAD1, OXR1, OXSM, P2RX1, P2RX4, P2RX5, P4HA1, P4HA2, P4HB, PABPC1L, PAIP2, PALB2, PALLD, PALM2AKAP2, PANK4, PAQR5, PARK7, PARP10, PARP3, PATZ1, PAX8, PBRM1, PCBP2, PCGF1, PCID2, PCM1, PCNP, PCNX2, PDCD1LG2, PDCD2, PDE4DIP, PDE6B, PDGFRB, PDGFRL, PDHA1, PDIA5, PDLIM7, PDP2, PDPK1, PDXDC1, PDXK, PEA15, PEAK1, PELO, PELP1, PEX1, PFDN4, PGAP1, PGAP2, PGM2L1, PGPEP1, PHACTR2, PHF1, PHF10, PHF19, PHF8, PHLDA1, PHLDB1, PHTF1, PHYH, PIGG, PIGN, PIGT, PIK3C3, PIK3R2, PIP5K1A, PIP5K1C, PITPNA, PITPNC1, PITPNM1, PITPNM2, PKD1, PKIB, PKM, PKN2, PLA2G4C, PLA2G7, PLAGL1, PLAUR, PLCB1, PLCG1, PLCG2, PLD2, PLD3, PLGLB1, PLOD3, PLPBP, PLPP5, PLSCR3, PLXNB2, PLXND1, PMM2, PNKP, POC1B, PODXL, POLA2, POLB, POLD1, POLE3, POLI, POLR1E, POLRMT, POM121C, POMT2, POR, POT1, POU2F1, POU2F2, PPA2, PPAN, PPDPF, PPHLN1, PPIE, PPP1CA, PPP1CC, PPP1R12A, PPP1R12B, PPP1R3F, PPP1R7, PPP2R2A, PPP2R5C, PPP4R2, PPP4R3A, PPP5C, PPP6R3, PPT2, PRDM15, PRDM8, PRELID1, PREPL, PREX1, PRKAR1B, PRKCB, PRKN, PRMT2IP, PRORP, PROSER2, PRP4K, PRPSAP2, PRR5, PRRC2A, PRSS36, PRXL2A, PRXL2B, PSEN2, PSMC5, PSMD1, PSMD11, PSMD13, PSME2, PSME3, PTBP2, PTER, PTGS1, PTPA, PTPN12, PTPN2, PTPN22, PTPN23, PTPN6, PTPN7, PTPRO, PTRH1, PTRH2, PTTG1, PUM2, PUS10, PUSL1, PXN, PXYLP1, QTMAN, R3HDM1, RAB13, RAB27A, RAB28, RAB2B, RAB31, RAB34, RAB5IF, RAB8B, RABEPK, RABGAP1, RABGAP1L, RABL2B, RAC2, RACGAP1, RACK1, RAD51B, RAD51C, RAD54B, RALB, RALGDS, RALY, RAN, RANBP1, RANBP10, RANGRF, RAP1GAP2, RAP2C, RARS1, RASGRP3, RASL10A, RASSF1, RASSF4, RBBP7, RBFOX2, RBIS, RBM26, RBM39, RBM6, RBMS1, RBMXL1, RCC1, RDH10, RDH11, RDH13, RDX, RECQL5, REEP5, RELB, RELL1, RELL2, REPIN1, RETSAT, REXO2, RFLNB, RFNG, RFTN1, RFXANK, RGL2, RGS1, RGS16, RGS19, RGS2, RGS3, RHBDD2, RHNO1, RHOC, RHOH, RIDA, RIN2, RIOX2, RMC1, RMND1, RNASEH2C, RNASEK, RNF114, RNF181, RNF216, RNF25, RNF31, RNF38, RNFT1, RNH1, RNPC3, ROGDI, RPA3, RPAP3, RPH3AL, RPL12, RPL13, RPL14, RPL15, RPL23, RPL26L1, RPL27, RPL28, RPL3, RPL37A, RPL38, RPL4, RPN2, RPS11, RPS16, RPS17, RPS18, RPS23, RPS25, RPS3, RPS5, RPS6KA5, RPS6KC1, RPS9, RPTOR, RPUSD3, RRAS2, RRP12, RSAD1, RSF1, RSPRY1, RSRC1, RTN2, RTN3, RTN4RL2, RUFY2, RUNX3, RUVBL2, RXYLT1, RYR1, S100A13, S100A4, SACM1L, SAE1, SAMD10, SAMD4B, SAMD9L, SAMHD1, SAMSN1, SAP130, SAP30BP, SAR1A, SARAF, SARNP, SART1, SASS6, SAT2, SAXO6, SCAF11, SCAI, SCYL1, SDCBP, SDCBP2, SDF4, SDHA, SDHAF2, SDHAF3, SEC14L1, SEC14L2, SEC31A, SEC61A2, SECISBP2, SELENOO, SELPLG, SEMA4A, SEMA4B, SEMA4C, SENP5, SERINC2, SERPINB8, SERPING1, SETD2, SETDB2, SF3A2, SFN, SFXN3, SGK3, SGO2, SGSH, SH2D2A, SH3BP2, SHC1, SHISA5, SHMT2, SHROOM4, SIGLEC1, SIGLEC15, SIGLEC7, SIL1, SIN3B, SINHCAF, SIPA1, SIRPB1, SIX1, SIX5, SKP1, SKP2, SLA, SLAMF7, SLC12A6, SLC12A8, SLC16A1, SLC19A1, SLC19A2, SLC22A23, SLC25A22, SLC25A25, SLC25A39, SLC30A7, SLC35A2, SLC35A5, SLC35E1, SLC35E3, SLC35H1, SLC37A2, SLC37A3, SLC37A4, SLC38A12, SLC38A5, SLC38A7, SLC39A11, SLC39A14, SLC41A3, SLC44A1, SLC45A3, SLC49A3, SLC4A2, SLC50A1, SLC52A2, SLC66A2, SLC66A3, SLC7A2, SLC7A7, SLC9A6, SLC9B2, SLCO3A1, SLCO4A1, SLIRP, SLMAP, SLTM, SMAD4, SMARCB1, SMARCD1, SMC2, SMC4, SMG9, SMIM20, SMIM29, SMIM7, SMURF1, SNRNP25, SNRNP27, SNX10, SNX11, SNX12, SNX13, SNX17, SNX22, SNX5, SOCS2, SOD2, SORBS3, SOX12, SOX13, SPACA6, SPATA24, SPATS2L, SPCS3, SPEF2, SPG11, SPG21, SPHK2, SPIDR, SPMIP4, SPOCD1, SPTAN1, SRA1, SRRD, SRRM1, SS18, SS18L2, SSB, SSBP2, SSR3, SSR4, ST3GAL1, ST3GAL4, ST3GAL6, ST6GALNAC4, ST6GALNAC6, ST7, ST8SIA4, STAG2, STAP2, STARD3, STAT3, STAU2, STIL, STK25, STK26, STK32C, STK36, STK4, STK40, STN1, STT3A, STT3B, STX5, SUCLA2, SUFU, SUGT1, SUN1, SUN2, SUPT5H, SURF4, SUSD1, SUZ12, SYCP3, SYMPK, SYNRG, SYVN1, TAB2, TACC1, TAF1, TAF5L, TAF6, TANGO2, TANK, TAPBPL, TAS2R3, TATDN1, TBC1D16, TBC1D24, TBC1D5, TBL3, TBP, TBX19, TCEA2, TCEAL1, TCF12, TCF25, TCF3, TCOF1, TCP1, TCP11L1, TCTN3, TDG, TDP1, TDRD9, TEDC1, TENT2, TEPSIN, TERF1, TEX22, TEX261, TFPI, TFPT, TGFB1, TGFBR1, TGIF2-RAB5IF, THEM4, THOC2, TIMM50, TIPIN, TIRAP, TJAP1, TLK2, TLR1, TLR4, TM2D1, TM2D3, TM4SF1, TM6SF1, TM9SF1, TM9SF2, TMA7, TMC6, TMC8, TMEM106C, TMEM107, TMEM120B, TMEM131, TMEM143, TMEM144, TMEM147, TMEM205, TMEM208, TMEM209, TMEM214, TMEM219, TMEM245, TMEM250, TMEM258, TMEM260, TMEM268, TMEM41A, TMEM45A, TMEM63B, TMEM79, TMEM86A, TMEM87B, TMEM94, TMTC2, TMUB1, TMX3, TNFRSF11B, TNFRSF12A, TNFRSF14, TNFRSF9, TNFSF12, TNIP2, TNK2, TNKS2, TOMM7, TP53I11, TPK1, TPM2, TPM4, TPX2, TRAF3IP2, TRAFD1, TRANK1, TRAPPC10, TRAPPC12, TRAPPC2, TRAPPC2L, TRAPPC5, TRIL, TRIM24, TRIM3, TRIM32, TRIM66, TRIM69, TRIM8, TRIP10, TRIP11, TRIP12, TRMT10B, TRMT6, TRNT1, TRPM4, TRPS1, TRPT1, TRRAP, TSC2, TSC22D3, TSEN2, TSGA10, TSN, TSPAN14, TSPAN3, TTC23, TTC3, TTC39C, TTC9C, TTI2, TTLL3, TTLL5, TUBA1B, TUBA8, TUBB6, TUFM, TULP4, TUT7, TVP23A, TWNK, TWSG1, TXNDC15, TXNRD1, TYK2, TYMP, TYROBP, UBA1, UBA52, UBALD1, UBE2A, UBE2E1, UBE2F, UBE2J2, UBE2Q2, UBE3A, UBP1, UBR5, UBXN6, UGGT1, UHRF2, ULK3, UNC119, UPF1, UPK3B, UQCRC1, UROS, USB1, USE1, USF1, USP14, USP19, USP5, UTP4, UXT, VARS2, VASH1, VAV1, VAV2, VEZT, VGLL4, VIM, VNN1, VOPP1, VPS11, VPS13D, VPS39, VPS41, VPS53, VRK2, VRK3, VSIG10, VTI1A, VTN, VWA8, VWCE, WASHC4, WBP2, WDR11, WDR19, WDR20, WDR25, WDR47, WDR48, WDR55, WDR6, WDR74, WEE1, WHAMM, WIPI1, WRN, WSB2, WTAP, WWP1, XAF1, XIAP, XPC, XPO1, XPO5, XPO6, XRN1, XRRA1, YBX1, YME1L1, YPEL4, YPEL5, YTHDF2, YWHAB, YWHAZ, YY1AP1, ZBED1, ZBTB10, ZBTB20, ZBTB32, ZBTB38, ZBTB39, ZBTB46, ZCCHC24, ZEB1, ZFP1, ZFP90, ZGPAT, ZHX1-C8orf76, ZMIZ1, ZMYM1, ZMYM3, ZMYM6, ZMYND8, ZNF124, ZNF140, ZNF142, ZNF143, ZNF160, ZNF169, ZNF18, ZNF180, ZNF185, ZNF200, ZNF226, ZNF251, ZNF268, ZNF283, ZNF341, ZNF343, ZNF358, ZNF44, ZNF484, ZNF510, ZNF512, ZNF513, ZNF514, ZNF548, ZNF557, ZNF564, ZNF585A, ZNF594, ZNF600, ZNF652, ZNF655, ZNF664, ZNF672, ZNF69, ZNF691, ZNF696, ZNF706, ZNF707, ZNF780A, ZNF780B, ZNF839, ZNF875, ZNF93, ZNFX1, ZNG1E, ZNG1F, ZSCAN25, ZSWIM8, ZWINT

Column: fphar-12-792138.nxml--mRNA_1
Caption: signaling pathway, metabolism, and the immune system were the most enriched pathways (Figure 4B). **Tables 3**  The top 10 coexpressed lncRNAs and mRNAs in moDCsBUD23ADAM19FAM160A2NFYCRBM39CASTPLXND1TAF6SPATS2L
Genes (9): ADAM19, BUD23, CAST, FHIP1B, NFYC, PLXND1, RBM39, SPATS2L, TAF6
